Gene lists read by software from the paper's tables and supplementary files (Rummagene). Names were converted to human gene symbols, whatever the organism studied; row order is not kept.

Genes (19): HLA-DOA, CD52, HLA-DQA1, CSF2RB, PTPRC, HLA-DQB2, HLA-DRB5, HLA-DPB1, HLA-DMB, PTGDS, CD74, C7, JCHAIN, CPA3, CD79A, HLA-DRB1, CHIT1, S100P, HLA-DRA
Column: tlcr-10-03-1484.nxml--Gene_Symbol
Caption: negative log-likelihood statistics, CD74, JCHAIN, and PTGDS were identified as the optimal signature genes (**Table 2**)  Prognostic gene signature selection based on a robust likelihood- based survival modelCD74JCHAINPTGDSHLA-DRAHLA-DRB5HLA-DOAC7PTPRCHLA-DQA1HLA-DMBCHIT1CPA3CSF2RBHLA-DPB1CD79AS100PHLA-DQB2HLA-DRB1CD52

Paper: PMC8044489
